Source: Rummagene, which extracts columns of genes from supplementary tables. Genes are given as human symbols even where the study used another organism, and not in the table's order.

Genes (7): C3, C9, C2, C5, C6, C7, C4A
Column: 12864_2021_8143_MOESM1_ESM.xlsx-Sheet1-Unnamed_3
Caption: InDel primers covering all 9 chromosomes were designed to detect polymorphisms between the parents (B**1**)  Additional file 1: Table S1. Information of location, sequence, genotype (identified according to the resequencing data), and polymorphisms of all the markers used for genetic mapping

Paper: PMC8582161
